Source: Rummagene, which extracts columns of genes from supplementary tables. Genes are given as human symbols even where the study used another organism, and not in the table's order.

Genes (396): ACIN1, AHR, ALX3, ANP32B, AR, ARID1A, ARID2, ARID3A, ARIH1, ARNT2, ARX, ASCL1, ASCL3, ASCL4, ATF2, ATF5, ATF6, ATG4A, ATOH1, BACH1, BARHL1, BATF, BAZ1A, BDP1, BHLHE22, BHLHE23, BRD2, CAMTA1, CATSPER1, CDC5L, CDX4, CEBPB, CEBPG, CEBPZ, CENPE, CHD7, CIC, CLSPN, CREB1, CREB3L2, CREB5, CROCC, CRX, CTNNB1, CYSLTR1, DBP, DLX5, DMAP1, DMBX1, DMRT1, DMRT2, DMRT3, DMRTA1, DMRTC2, DNAJC1, DNAJC2, DNTTIP1, DPF2, DR1, DRAP1, DSPP, E2F3, E2F5, EBF1, EDF1, EEA1, EGR1, EHF, ELF1, ELK3, EMX1, EMX2, EN2, EOMES, ERG, ESR1, ESRRA, ESRRB, ETV2, EVX2, FBN2, FEV, FEZF2, FLI1, FOXA1, FOXA3, FOXB1, FOXC1, FOXD3, FOXF2, FOXG1, FOXL1, FOXN4, FOXO3, FOXP2, FOXP4, GALM, GATA1, GATA2, GATA3, GATA5, GATA6, GBX1, GCNA, GFI1, GLI3, GMEB1, GMEB2, GRM1, GSC, HES1, HES7, HHEX, HMG20A, HMGB2, HNF4A, HNF4G, HNRNPC, HOXA11, HOXA3, HOXA6, HOXB1, HOXB3, HOXB5, HOXB7, HRC, HSF1, HSF2, INSM2, IP6K2, IRX3, ISL2, IVL, JUNB, JUP, KCMF1, KDM5B, KIF20B, KIN, KLF3, KLF4, KLF8, KRT9, LECT2, LHX1, LHX2, LHX5, LHX9, LMX1B, MAX, MBNL2, MECOM, MEF2A, MEIS2, MGA, MKRN1, MLX, MNX1, MSX1, MTA3, MUC16, MYF6, MYH10, MYNN, NACA, NAV2, NCOR1, NEFH, NEUROD1, NFE2L2, NFIC, NFIL3, NFYB, NHLH1, NKX2-1, NKX2-2, NKX2-3, NKX2-5, NKX6-1, NPAS3, NR1D1, NR1D2, NR1H2, NR1H3, NR1H4, NR1I2, NR2C1, NR2C2, NR2E1, NR2E3, NR2F1, NR2F2, NR2F6, NR3C1, NR3C2, NR4A2, NR4A3, NR5A1, NR5A2, NR6A1, NUP210L, ONECUT1, ONECUT2, OSR2, OTX1, OTX2, OVOL1, PAX1, PAX2, PAX3, PAX5, PAX6, PAX7, PBX1, PBX2, PGR, PHACTR2, PHOX2A, PIAS1, PITX1, POLE3, POLE4, POU2F1, POU2F3, POU3F3, POU4F3, PPARA, PPARD, PPIG, PRDM1, PRDM14, PRDM16, PRDM5, PRG4, PROP1, PROX1, PRRC2C, PTF1A, RAPH1, RARB, RARG, RAX, RBM22, RBPJ, RBSN, RCOR1, RCOR3, RERE, RNF168, RORA, RORB, RXRA, RXRB, RXRG, SALL2, SATB1, SCAF11, SCAPER, SF3A2, SIX1, SIX3, SIX5, SLC35H1, SLURP1, SMAD1, SMAD4, SMAD5, SMAD6, SMAD9, SMARCA1, SMARCC1, SMARCE1, SNAI2, SNAI3, SNAPC1, SNAPC4, SOX11, SOX2, SOX21, SOX8, SP3, SP4, SPDEF, SREBF2, SRF, SSRP1, STAT6, TBR1, TBX19, TBX2, TBX20, TBX21, TBX22, TBX4, TBX6, TBXT, TCF15, TCF21, TCF3, TCHH, TEAD4, TFAM, TFAP2A, TFAP2C, TFAP2D, TFAP2E, TFAP4, TFDP1, THRB, TLX2, TRIM32, TUT7, TWIST1, U2AF1, USP42, VAX2, VDR, VEZF1, VPS72, VSX2, XBP1, YBX1, YBX3, ZBED4, ZBTB12, ZBTB33, ZBTB49, ZBTB6, ZDHHC11, ZDHHC14, ZDHHC17, ZDHHC2, ZDHHC21, ZDHHC6, ZDHHC8, ZFAT, ZFHX3, ZFHX4, ZFP1, ZFP36, ZFP36L1, ZFP36L2, ZFP62, ZGPAT, ZHX3, ZIC1, ZIC2, ZIM3, ZMAT2, ZNF107, ZNF142, ZNF207, ZNF225, ZNF227, ZNF236, ZNF25, ZNF276, ZNF277, ZNF280D, ZNF281, ZNF319, ZNF32, ZNF322, ZNF337, ZNF404, ZNF407, ZNF408, ZNF415, ZNF423, ZNF443, ZNF488, ZNF496, ZNF503, ZNF510, ZNF516, ZNF528, ZNF546, ZNF568, ZNF593, ZNF597, ZNF598, ZNF622, ZNF629, ZNF638, ZNF646, ZNF652, ZNF655, ZNF660, ZNF70, ZNF79, ZNF84, ZNF91, ZNF93, ZSCAN10, ZSCAN2, ZSCAN21
Column: gb-2005-6-13-r110-S8.xls-Reciprocal_best_blastp_hits-Unnamed_4
Caption: 7 is a figure showing phylogenetic trees of worm TF families. Additional data file **8**  Additional data file 8Putative human wTF2.0 TF homologs and orthologs  Click here for file

Paper: PMC1414109
